Paper: PMC3943507
Source: Rummagene, which extracts columns of genes from supplementary tables. Genes are given as human symbols even where the study used another organism, and not in the table's order.

Column: 1471-2164-15-165.nxml--Danio_rerio
Caption: sequences, 19 (63%) genes had identified orthologs in zebrafish and the green-spotted pufferfish, and **2**  Blast search of SQ1 gene sequences generated by model fish speciesGeneCSE1LRUVBL1CSNK2A3–AKR7A3TRIM62AHCYPSMD6TP53RKIGFN1UBAP1WDR77ALDH1L1TIMM17ARPN1SEC61A1GNAT1ATAD3ABYSL
Genes (17): AHCY AKR7A3 ALDH1L1 BYSL CAPZA1 CSE1L GNAT1 IGFN1 PSMD6 RPN1 RUVBL1 SEC61A1 TIMM17A TP53RK TRIM62 UBAP1 WDR77

Column: 1471-2164-15-165.nxml--Tetraodon_nigroviridis
Genes (20): AHCY AKR7A3 ALDH1L1 ATAD3A BYSL CSE1L CSNK2A1 GNAT1 IGFN1 MYL6 PSMD6 RPN1 RUVBL1 SEC61A1 SHQ1 TIMM17A TP53RK TRIM62 UBAP1 WDR77

Column: 1471-2164-15-165.nxml--Unnamed_5
Genes (18): AHCY AKR7A3 ALDH1L1 ATAD3A BYSL CSE1L CSNK2A3 GNAT1 IGFN1 PSMD6 RPN1 RUVBL1 SEC61A1 TIMM17A TP53RK TRIM62 UBAP1 WDR77
